Paper: PMC4425550
Source: Rummagene, which extracts columns of genes from supplementary tables. Genes are given as human symbols even where the study used another organism, and not in the table's order.

Column: NIHMS62690-supplement-1.pdf-0-Unnamed_0
Genes (5): CXCL9, SELE, ICAM1, CXCL10, CXCL11
